Paper: PMC6883559
Source: Rummagene, which extracts columns of genes from supplementary tables. Genes are given as human symbols even where the study used another organism, and not in the table's order.

Column: 13287_2019_Article_1450.nxml--Gene
Caption: Total RNA was purified from cell cultures using the RNeasy Plus Mini Kit (74**1**)  TaqMan gene expression assay IDMSX2DLX5RUNX2SP7ALPLTFGβ1BGLAPCOL1A2GAPDH
Genes (8): ALPL, BGLAP, COL1A2, DLX5, GAPDH, MSX2, RUNX2, SP7
